Paper: PMC5460659
Gene lists read by software from the paper's tables and supplementary files (Rummagene). Names were converted to human gene symbols, whatever the organism studied; row order is not kept.

Column: v1.xml-Table_4-Non-Hispanic_Whites; v1.xml-Table_5-Non-Hispanic_Whites; v1.xml-Table_6-Non-Hispanic_Whites; v1.xml-Table_7-Non-Hispanic_Whites; v1.xml-Table_8-Non-Hispanic_Whites; and 3 more
Genes (5): APOC3, GCKR, LYPLAL1, PEMT, PNPLA3
